Paper: PMC6199555
Gene lists read by software from the paper's tables and supplementary files (Rummagene). Names were converted to human gene symbols, whatever the organism studied; row order is not kept.

Column: onco-12-2-366.nxml--Target_gene
Caption: plays a role in cell differentiation via signaling pathways such as MAPK and PI3K3,4,10 (**Table 5**)  VDR targets in leukemiasCAMPCDKN1BCYP1A1EGFRHOXA10IL-6SKP2IL-10IL-2BGLAPCKN1BERBB2
Genes (11): BGLAP CAMP CDKN1B CYP1A1 EGFR ERBB2 HOXA10 IL10 IL2 IL6 SKP2
